Paper: PMC4848758
Gene lists read by software from the paper's tables and supplementary files (Rummagene). Names were converted to human gene symbols, whatever the organism studied; row order is not kept.

Column: MSB-12-865-s008.xlsx-Sheet1-Unnamed_3
Caption: communities of densely clustered interactions with significant levels of GO enrichment (Fig 7A and **Table EV6**)  Table EV6  Click here for additional data file
Genes (308): AASDHPPT ABCC9 ABI2 ABI3 ABLIM1 ACTB ACTG1 ACY3 AFF4 AGR2 AGTRAP AIMP2 AKIRIN2 ALG9 AP1M2 AP2B1 APEX2 APIP APPL1 AQP1 ARC ARL6IP1 ATF2 ATP6V0B ATRIP BAG6 BAHD1 BANP BIRC2 BLMH BNIP3 BNIP3L C1orf216 C1orf50 CAMK2B CAP2 CASP6 CATSPER1 CATSPERT CBS CBY2 CCDC185 CCDC33 CCDC42 CCNDBP1 CDC23 CDKN1A CDKN1B CDS1 CEP44 CEP55 CEP63 CEP70 CEP76 CFL2 CHMP2B CHMP6 CKS2 CMTM5 COIL COPS4 COQ5 CREB3L1 CRY1 CSNK1E CTSC CUTC DAZAP2 DCTD DCTPP1 DCUN1D1 DEPP1 DERL1 DES DET1 DHPS DMRTB1 DNAJA3 DNM1 DNPEP DPAGT1 DPH2 DRAP1 DTNB DTYMK DUT EEF1B2 EEF1D EEF1G EMC6 ENOX1 ENOX2 EVI5L EXOC8 FAM107A FBF1 FBP1 FBXO28 FLAD1 FTL GCC1 GET3 GFAP GKAP1 GLUL GMDS GNMT GOLGA2 GSTA4 GSTZ1 HINFP HNRNPC HOMER3 HOOK1 HOXA1 HOXA9 HOXB6 HPRT1 HSBP1 HSD17B14 HSPA9 IHO1 ILF3 IMPDH2 IPO11 IRF4 ITPK1 KANSL1 KASH5 KAT7 KCNIP3 KCTD13 KCTD17 KCTD4 KHDRBS2 KHDRBS3 KRT15 KRT18 KRT19 KRT6A KRT6B KXD1 LDHB LNX1 LSM1 LSM12 LSM3 LSM5 LSM6 MAD1L1 MAD2L1 MAGEA11 MAGEA12 MAL2 MAPK1IP1L MAPRE3 MCM10 MCM2 MCM6 MED4 MIF MLX MOCS3 MTHFS MX1 MYD88 NADK NAGK NECAB2 NECAP2 NEDD4L NFYA NIF3L1 NME1 NMNAT1 NOC4L NRBP1 NSF NT5C2 NTAQ1 NUDT18 NUDT21 ORM1 PAICS PAK5 PAM16 PCBD1 PCSK2 PDE4DIP PDE9A PDLIM5 PHC2 PIH1D1 PIN1 PLSCR3 PNKP PPCDC PRPS1 PRTFDC1 PSMC6 PSME3 PTGS1 PTS PUF60 PYCR1 PYCR3 QKI RAB3IP RABAC1 RACK1 RAD54B RBBP8 RBMX RBMY1F RCBTB2 REEP6 RFT1 RFX3 RGS14 RHPN1 RIBC2 RNF126 RNF40 RNF5 RPE RPIA RTN3 RTN4 S100B SACM1L SAMD3 SDCBP2 SEC23B SEC62 SELENOI SETD5 SF3B4 SH3GLB1 SIAH1 SIRAL2 SLC25A33 SMARCD1 SMN2 SOD2 SORD SPMIP9 SPRY2 SPTLC3 SRR SSX2IP STAC3 STARD7 STUB1 SUMO1 TADA2A TBC1D5 TCEA2 TCEANC TDO2 TDP1 TEKT1 TEKT4 TFCP2 THAP1 TIFA TMEM239 TOLLIP TRAF2 TRAF3IP2 TRAF4 TRAF5 TRIM17 TRIM31 TRIM32 TRIM38 TRIM39 TRIM69 TRIP6 TSC22D4 TSG101 UBE2D4 UBE2H UBE2I UBLCP1 UBQLN1 UBXN11 UGP2 UPP2 USHBP1 USP53 VCP VPS25 VPS28 VPS36 VPS37B WDR62 XIAP ZBED1 ZBTB26 ZBTB8A ZFAND6 ZMYND10 ZNF212 ZNF250 ZNF471 ZNF580 ZNF638 ZNRD2

Column: MSB-12-865-s003.xlsx-Sheet_1-Unnamed_1
Caption: interactions to a high‐quality set of literature‐curated intra‐species interactions involving the corresponding yeast rescuees (**Table EV1**)  Table EV1  Click here for additional data file
Genes (15): ASF1B BUB1B CAP2 CBS CIAO1 DR1 DRAP1 MAPK7 MLH1 NDC80 NHP2 NUTF2 POLR2F PSMC5 YWHAE
